Paper: PMC8861163
Gene lists read by software from the paper's tables and supplementary files (Rummagene). Names were converted to human gene symbols, whatever the organism studied; row order is not kept.

Column: 41419_2022_4561_MOESM3_ESM.docx-0-Gene_sample_1
Caption: heatmap suggested that the expression levels of circRNAs were clustered and distinguishable (Supplementary Fig. **S1**)  Table S1. The top 30 dysregulated circRNAs in A549 cells treated with different doses of radiation
Genes (29): AKR1E2, ASAP1, CAMSAP2, DNAJC3, ERBB2, ETFA, FNDC3B, GSK3B, HERC1, HPCAL1, IGF2BP1, LMTK2, MED13L, MYO9A, NEIL3, NFATC3, NPHP4, PLOD2, PTGR1, PTK2, RBM33, RNF13, SLC22A3, SPECC1, STK33, STX6, TEX9, TNFRSF21, ZNF124
